Gene lists read by software from the paper's tables and supplementary files (Rummagene). Names were converted to human gene symbols, whatever the organism studied; row order is not kept.

Genes (8): BCL2A1, ACSBG1, SCAPER, ZFAND6, CHRNA5, ETFA, MTHFS, PSMA4
Column: 20021925.nxml--Gene
Caption: markers D15S1023/AFMb347wa9 and D15S154/AFM211xh2. Nine of these genes contained at least one nonsynonymous SNP (**Table I**)  Genes with at Least One Nonsynonymous Coding SNP Mapped between the Markers D15S1023/AFMb347wa9 and D15S154/AFM211xh2BCL2A1MTHFSFLJ21140BG1ZNF291ETFAAWP1PSMA4CHRNA5

Paper: PMC2193899
